Source: Rummagene, which extracts columns of genes from supplementary tables. Genes are given as human symbols even where the study used another organism, and not in the table's order.

Genes (519): ABI3 ABI3BP ACAP1 ADAMDEC1 ADGRE1 ADPRHL1 AGAP2 AGTR2 AIF1 AIM2 AKR1C2 AKR7A3 AKR7L AOAH APBB1IP APOBEC3G APOC1 APOH APOL3 ARHGAP15 ARHGAP25 ARHGAP30 ARHGAP9 ASB2 ASGR2 ASPNAT ATP6V0D2 ATP6V1B1 ATP6V1C2 AZU1 B4GALNT4 BARX1 BCL2A1 BHLHA15 BIN2 BIRC3 BLK BPIFA1 BPIFA2 BPIFB2 BPIFB4 BTK C11orf21 C1QA C1QB C1QC C1orf162 C2CD4D C3AR1 C7 CABYR CADM3 CALHM6 CALML3 CBR1 CCL13 CCL17 CCL18 CCL19 CCL21 CCL23 CCL3 CCL4 CCL4L2 CCL5 CCL8 CCR1 CCR2 CCR4 CCR5 CCR7 CCR8 CD14 CD163 CD180 CD19 CD1B CD1C CD1E CD2 CD200R1 CD209 CD22 CD244 CD247 CD27 CD274 CD28 CD300C CD33 CD37 CD3D CD3E CD3G CD4 CD40LG CD48 CD5 CD52 CD53 CD6 CD69 CD70 CD72 CD74 CD79A CD79B CD80 CD84 CD86 CD8A CD8B CD96 CEACAM4 CELF3 CFP CGA CHI3L1 CHIT1 CHRNA5 CHRNA9 CIITA CLC CLEC10A CLEC12A CLEC4A CLEC4E CLGN CMKLR1 COL25A1 COL2A1 COL6A5 CORO1A CR1 CR2 CRABP1 CRLF1 CRTAM CSF1R CSF2 CSF2RB CTLA4 CXCL10 CXCL11 CXCL13 CXCL9 CXCR3 CXCR6 CXXC4 CYBB CYTH4 CYTIP DACT2 DCSTAMP DKK4 DLL3 DNAJC12 DNAJC5B DOCK2 DOCK8 DOK2 DPEP2 DUSP4 EBI3 ELANE ELAPOR1 ENO3 EOMES EPHB6 ERVH48-1 ERVMER34-1 ETNPPL EVI2A EVI2B EXOC3L4 F13A1 FAM171A2 FAM78A FASLG FCER1G FCER2 FCGR1A FCGR2B FCGR3A FCMR FCN1 FCRL1 FCRL3 FCRLA FDCSP FERMT3 FGA FGB FGD2 FGL1 FGR FOLR2 FOXI3 FOXP3 FPR1 FPR2 FPR3 FSTL4 FXYD4 FYB1 GAB3 GAL GAPT GBP1 GBP4 GBP5 GFI1 GIMAP4 GIMAP5 GIMAP7 GMFG GNLY GNRH2 GPR174 GPR18 GPR183 GPR34 GPR65 GPR84 GPT2 GPX2 GRAP2 GREB1 GZMA GZMB GZMH GZMK H2AC25 HAL HAMP HAS1 HAVCR2 HCK HCST HES6 HK3 HLA-DMB HLA-DOA HLA-DOB HLA-DPA1 HLA-DPB1 HLA-DQA1 HLA-DQA2 HLA-DRA HLA-DRB1 HLA-DRB5 HMGB3 HOXC11 HOXC13 HS3ST2 HSD11B1 HTRA4 ICAM3 ICOS IDO1 IFNG IGFBP2 IGSF6 IKZF1 IL10 IL10RA IL12RB1 IL16 IL18RAP IL21R IL24 IL2RA IL2RB IL2RG IL4I1 IL7R INHA INSL4 IRF4 IRF8 ITGAL ITGAM ITGAX ITGB2 ITGB7 ITK ITLN1 JAML JCHAIN KCNH2 KCNJ11 KCNK13 KIF1A KISS1R KLHDC7B KLHL6 KLK7 KLRB1 LAG3 LAIR1 LAPTM5 LAX1 LCK LCP1 LCP2 LGALS2 LILRA4 LILRA5 LILRA6 LILRB1 LILRB2 LILRB4 LILRB5 LPXN LRRC25 LRRC26 LST1 LTA LTB LTF LY86 LY9 LYZ MAGEA3 MAP4K1 MARCO MATK MCOLN2 MEX3A MMP25 MMP9 MNDA MPEG1 MRC1 MS4A1 MS4A4A MS4A6A MSI1 MSMB MT1M MTMR7 MYCL MYCN MYO1F NCF1 NCKAP1L NCOR2 NCR3 NEUROD1 NFAM1 NKG7 NLRC3 NLRP3 NOS2 NPC1L1 NPW NR0B1 NUGGC NXF3 NXPH4 OBP2A ODC1 OGDHL OGN OR2I1 OSCAR OSM P2RX7 P2RY10 P2RY12 P2RY13 P2RY8 PARP15 PARVG PAX5 PDCD1 PDCD1LG2 PI16 PIK3AP1 PIK3CG PIK3R5 PILRA PITX2 PLA2G2A PLA2G2D PLA2G4A PLA2G7 PLEK PLEKHG4B POU6F2 PPARGC1A PPP1R16B PRAM1 PRF1 PRG4 PRKCB PSMB9 PSTPIP1 PTAFR PTCRA PTGDS PTPN22 PTPN7 PTPRC PTPRO PTX3 PYHIN1 RAC2 RARRES1 RASAL3 RASGRP2 RCOR2 RCSD1 RGS18 RIPPLY3 RNASE2 RNF186 RSPO1 RTN1 RUBCNL RUNX3 S100A8 S100B S100P SAMSN1 SASH3 SCGB3A1 SCIMP SELL SELPLG SH2D1A SIGLEC1 SIGLEC10 SIGLEC14 SIGLEC7 SIGLEC8 SIGLEC9 SIRPB2 SIRPG SIT1 SIX2 SLA SLA2 SLAMF1 SLAMF6 SLAMF7 SLAMF8 SLC16A14 SLC1A3 SLC29A4 SLC37A2 SLC38A3 SLC7A2 SLCO2B1 SLFN12L SMKR1 SNX20 SOST SOX11 SP140 SPI1 SPIB SPINK4 SPN STAP1 SYNDIG1L SYT7 TAGAP TASL TBC1D10C TBX15 TCL1A TESC TESPA1 TFAP2D TFEC TFF3 THEMIS THPO TIGIT TIMD4 TIPE2 TLR10 TLR4 TLR7 TLR8 TMEM150B TMEM273 TMEM59L TMIGD2 TNFRSF13C TNFRSF17 TNFRSF8 TNFRSF9 TNFSF13B TNFSF8 TNIP3 TPSD1 TRAF3IP3 TRAT1 TREM2 TREML1 TSPAN32 TUBB4A TYROBP UBASH3A UBD UCHL1 VAX2 VGF VNN2 VPREB3 VSIG4 VTN WAS WNK2 XCL2 ZAP70 ZNF683
Column: peerj-09-10749-s004.txt--ID
Caption: Symbol id and logFC values of DEGsGene symbols and logFC values of all DEGs  Click here for additional data file

Paper: PMC7825366
